Paper: PMC4105126 (part 3 of 3)
Gene lists read by software from the paper's tables and supplementary files (Rummagene). Names were converted to human gene symbols, whatever the organism studied; row order is not kept.

Column: 1752-0509-8-81-S3.xls-Sheet4-Unnamed_4
Caption: Set 1 a total of 4619 edges are found with a significance level of **3**  Additional file 3: Table S3Gene network analysis for Set 2  Click here for file
Genes (726): AATF, ABCA3, ABCB1, ABCB8, ABCC2, ABCC4, ABL1, ACAD10, ACADM, ACD, ACE, ADH1A, ADH1C, ADIPOQ, ADIPOR1, ADIPOR2, ADRB2, AGAP2, AHR, AKR1C2, AKR1C3, AKT1, ALDH1A1, ALDH1L1, ALDH2, ALDH3A1, ALOX12B, ALOX5AP, AMFR, AMPH, ANAPC2, APC, APEX1, AR, ASL, ATF1, ATM, ATP8B1, AURKA, AURKAIP1, AURKB, AXIN1, BAG1, BARD1, BCAR3, BCAS1, BCAS2, BCAS3, BCAS4, BCCIP, BCL2, BID, BIN1, BLM, BRAF, BRCA1, BRCA2, BRMS1, BUB1B, C1QA, CACNA1F, CALCOCO1, CAMK4, CASP8, CATSPERB, CAV1, CBR1, CBR3, CBS, CCL1, CCN6, CCNB1, CCNB2, CCND2, CCND3, CCNE1, CCNH, CCR5, CCR7, CD2, CD247, CD3D, CD3E, CD3G, CD44, CD9, CD93, CDC34, CDK12, CDK4, CDK5, CDK6, CDK7, CDK8, CDKN1A, CDKN1B, CDKN2A, CDKN2B, CDKN2C, CDKN2D, CDT1, CENPE, CENPF, CFLAR, CFP, CHEK1, CHEK2, CIC, CLCN3, CNNM4, CNTN6, COASY, COL18A1, COL19A1, COL1A1, COL7A1, COX11, CPLANE1, CREBBP, CROT, CRY2, CSH1, CSK, CSNK1D, CSNK1E, CSPP1, CSTF1, CTCF, CTLA4, CTNNB1, CTSD, CTTN, CXCL8, CXCR4, CYB5R4, CYP11A1, CYP11B2, CYP17A1, CYP19A1, CYP1A1, CYP1B1, CYP24A1, CYP2C19, CYP2E1, CYP3A5, CYP3A7, DBN1, DCC, DCN, DHFR, DHX9, DIRAS3, DMBT1, DMTF1, DNASE1, DNMT1, DNMT3B, DPAGT1, DPYD, E2F2, E2F5, EBAG9, ECHDC1, EFNB2, EGF, EGFR, EHF, EHMT1, EIF3E, EIF4E, EMG1, EPHX1, ERBB2, ERBB3, ERCC1, ERCC2, ERCC3, ERCC4, ERCC5, ERCC6, ETV6, EXO1, F2, F5, FANCC, FANCE, FANCF, FANCG, FANCI, FANCL, FASLG, FASN, FBN1, FBXW7, FCER1A, FCGR2A, FCGR2B, FEN1, FGF3, FGF4, FGF8, FGFR1, FGFR2, FGFR4, FLNA, FLNC, FN1, FOXA1, FOXP3, GAB1, GADD45A, GAPDH, GATA3, GET1, GGCX, GH1, GHR, GHRH, GHSR, GIPC1, GLI1, GLO1, GLYAT, GMNN, GNAS, GNB3, GNRH1, GNRHR, GP1BA, GPC1, GPX1, GPX4, GRB7, GREB1, GREB1L, GREM1, GRIK1, GRIN2D, GSK3B, GSN, GSR, GSTA1, GSTM1, GSTM2, GSTM3, GSTM4, GSTM5, GSTO1, GSTP1, GSTT1, GSTZ1, GTF2A1, GTF2E1, GTF2F1, GZMB, H2AX, HDAC1, HDAC2, HDAC4, HDLBP, HFE, HGF, HIF1A, HLA-A, HLA-B, HLA-C, HLA-DPB1, HLA-DQA1, HLA-DQB1, HMMR, HMOX1, HNF1A, HOXA3, HOXB13, HP, HRAS, HSD11B1, HSD17B1, HSD17B12, HSD17B2, HSD17B7, HSP90AA1, HSP90AB1, HSPA5, HSPB1, HSPB2, HTR3B, HUS1, ICAM1, ICAM5, IFNG, IGF1, IGF1R, IGF2R, IGFALS, IGFBP1, IGFBP2, IGFBP3, IGFBP5, IGFBP7, IKZF3, IL10, IL12RB2, IL13, IL17RB, IL18, IL1A, IL1B, IL1RN, IL4, IL6, ING1, INHBE, INS, INSR, IRAK3, IRS1, IRS2, ITGA2, ITGA3, ITGA6, ITGAV, ITGB1BP1, ITGB2, ITGB3, ITGB4, ITGB5, IVNS1ABP, JUN, KAT2B, KDM5B, KDR, KEAP1, KIF14, KISS1, KIT, KITLG, KL, KLF11, KLK10, KLK2, KLKB1, KMT5A, KPNA5, KPNB1, KRAS, LAMA1, LASP1, LEP, LEPROT, LHCGR, LIG4, LMO4, LPL, LRBA, LRIG1, LRP1, LRRFIP1, LSP1, LTA, LUM, MAD2L1, MAGEC2, MAP2K4, MAP3K1, MAP3K8, MAPK13, MAPK8, MAPK9, MAPKBP1, MAT2A, MBD2, MBD3, MBD4, MC1R, MCC, MDM2, MDM4, MEF2C, MGMT, MKI67, MLH1, MLXIPL, MMP1, MMP11, MMP12, MMP13, MMP2, MMP3, MMP7, MMP9, MPG, MPO, MRE11, MRPL23, MRPL41, MRPS30, MSH2, MSH3, MSH6, MT2A, MTA1, MTHFD1, MTHFR, MTR, MTRR, MTUS1, MTUS2, MUC1, MUC5AC, MUC6, MUS81, MUTYH, MYC, MYH1, MYH7B, MYH9, NAA16, NBN, NCF2, NCOA1, NCOA2, NCOA3, NCOA6, NCOR1, NCOR2, NEK2, NELL1, NELL2, NEU1, NF2, NFKB1, NFKBIA, NLRP2, NME1, NMI, NOD2, NOTCH1, NOTCH2, NOTCH4, NPAS2, NQO1, NQO2, NR1I2, NR3C1, NR4A2, NRAS, NRIP1, NRXN2, NTRK3, NUMA1, NUP133, ODC1, OGG1, OTOF, PALB2, PARP1, PBOV1, PBRM1, PBX1, PCNA, PDCD11, PDZK1, PELP1, PEMT, PGAP3, PGC, PGR, PHB1, PIK3CA, PIK3CB, PIN1, PKMYT1, PLAT, PLAU, PLD2, PLG, PLK1, PLPPR3, POLB, POLD1, POLQ, PON1, PON2, POR, POSTN, POT1, POU1F1, PPARA, PPARG, PPARGC1A, PPM1D, PPP1CB, PPP1R13L, PPP2R1A, PPP2R1B, PPP2R2A, PPP2R5E, PRDM2, PRKACB, PRKACG, PRKAR1B, PRKAR2A, PRKAR2B, PRKCA, PRKDC, PRLR, PRMT1, PRP4K, PRPS1, PRRC2A, PSEN2, PTCH1, PTEN, PTGDS, PTGES, PTGIS, PTGS1, PTGS2, PTH, PTHLH, PTPN1, PTPRF, PTPRJ, PTPRN2, PTPRT, PTTG1, PXDN, RAD1, RAD17, RAD23B, RAD50, RAD51, RAD51C, RAD52, RARB, RASAL2, RASSF1, RB1, RB1CC1, RBBP8, RECK, RELA, REV1, REV3L, REXO2, RFX2, RGL1, RHOA, RIMS2, RIPK1, RNASEL, RNF146, RNF2, RPGRIP1, RPS6KA1, RRAS2, RRP1B, S100A1, S100A4, SEPHS2, SEPTIN4, SERPINB5, SERPINE1, SETDB1, SH2B2, SH3GLB1, SHARPIN, SHBG, SHC1, SHMT1, SIK3, SIPA1, SKP2, SLC19A1, SLC25A23, SLC26A4, SLC38A1, SLC38A3, SLC38A6, SLC45A2, SLC4A7, SLC67A1, SLC6A2, SLC6A3, SLTM, SMAD7, SMARCA2, SMARCA4, SMURF1, SMURF2, SMYD3, SNAI1, SNAI2, SNCG, SOD1, SORL1, SPOCK2, SPTAN1, SRC, SRD5A1, SRD5A2, SREBF1, SST, SSTR1, SSTR2, SSTR3, SSTR4, SSTR5, ST18, STARD3, STARD8, STAT1, STAT6, STEAP1, STIP1, STK11, STMN1, STS, SULT1A1, SULT1A2, SULT1E1, SZT2, TACC2, TAF1, TBP, TBX2, TBX4, TBXAS1, TCAP, TECTA, TERF1, TERF2, TERF2IP, TERT, TEX14, TFAP2A, TFAP2B, TFAP2C, TFF1, TFR2, TFRC, TG, TGFA, TGFB1, TGFB2, TGFBR1, TGFBR2, THBS3, THOC5, TIMELESS, TIMP2, TIMP3, TLK2, TLN1, TLR2, TLR3, TLR4, TMEM123, TMPRSS6, TNF, TNFRSF10B, TNFRSF10C, TNFRSF10D, TNFRSF1A, TNFRSF1B, TNFSF10, TNKS, TNKS2, TNR, TOP2A, TOPBP1, TOX3, TP53, TP53BP1, TP53I3, TP73, TPD52, TPD52L1, TPMT, TRIM25, TRIOBP, TSG101, TTK, TUBA1A, TUBA4A, TUBB, TUBD1, TWIST1, TXN, TXN2, TXNRD1, TXNRD2, TYMS, UBE2I, UCP2, UGT2B15, UGT2B4, UIMC1, UQCRFS1, USP1, VDR, VEGFA, VIM, VTCN1, WDR91, WEE1, WNT10B, WRN, XDH, XPC, XRCC1, XRCC2, XRCC3, XRCC4, XRCC5, XRCC6, YWHAH, YWHAQ, ZFP64, ZFYVE26, ZNF350, ZNF646, ZNF668, ZWILCH, ZWINT

Column: 1752-0509-8-81-S1.xls-Sheet1-Breast_Cancer_Genes
Caption: genes of which 956 are unique (since some genes have more than one identifier [4**1**)  Additional file 1: Table S1Gene extracted from different data sources  Click here for file
Genes (891): AATF, ABCA1, ABCA3, ABCB1, ABCB8, ABCC2, ABCC4, ABL1, ABRAXAS1, ACACA, ACAD10, ACADM, ACAP1, ACD, ACE, ACTB, ADAM12, ADAM17, ADAMTS18, ADH1A, ADH1B, ADH1C, ADIPOQ, ADIPOR1, ADIPOR2, ADRB2, ADRB3, AGAP2, AHR, AIP, AKAP10, AKAP13, AKAP9, AKR1C1, AKR1C2, AKR1C3, AKT1, AKT2, ALDH1A1, ALDH1L1, ALDH2, ALDH3A1, ALDOA, ALOX12B, ALOX5AP, AMFR, AMPH, APC, APC2, APEX1, APOE, AR, ARFGEF2, ARHGAP25, ARL11, ASL, ATF1, ATM, ATN1, ATP8B1, ATR, ATRIP, ATRX, AURKA, AXIN1, AXIN2, BACH1, BAG1, BAP1, BARD1, BCAR1, BCAR3, BCAS1, BCAS2, BCAS3, BCAS4, BCCIP, BCL11A, BCL2, BGN, BID, BIN1, BIRC5, BLM, BRAF, BRCA1, BRCA2, BRIP1, BRMS1, BRMS1L, BTLA, BUB1, BUB1B, BUB3, C1QA, CACNA1F, CALCOCO1, CALCR, CAMK4, CARM1, CASP10, CASP14, CASP8, CAT, CATSPERB, CAV1, CBR1, CBR3, CBS, CCDC170, CCL1, CCN1, CCN6, CCNB1, CCNB2, CCND1, CCND2, CCND3, CCNE1, CCNH, CCR5, CCR7, CD2, CD247, CD3D, CD3E, CD3G, CD4, CD44, CD9, CD93, CDC34, CDH1, CDH20, CDK1, CDK12, CDK2, CDK3, CDK4, CDK5, CDK6, CDK7, CDK8, CDKN1A, CDKN1B, CDKN2A, CDKN2B, CDKN2C, CDKN2D, CDS1, CDT1, CENPE, CENPF, CES2, CFLAR, CFP, CGB5, CHD5, CHEK1, CHEK2, CHST3, CIC, CLCA2, CLCN3, CNNM4, CNTN3, CNTN6, CNTNAP1, CNTNAP4, COASY, COL11A1, COL18A1, COL19A1, COL1A1, COL7A1, COMT, COX11, CPAMD8, CPLANE1, CREBBP, CRY2, CSH1, CSK, CSNK1D, CSNK1E, CSPP1, CSTF1, CTCF, CTIF, CTLA4, CTNNB1, CTSD, CTTN, CWF19L2, CXCL12, CXCL8, CXCR4, CYB5R4, CYP11A1, CYP11B2, CYP17A1, CYP19A1, CYP1A1, CYP1A2, CYP1B1, CYP24A1, CYP2B6, CYP2C19, CYP2C8, CYP2C9, CYP2D6, CYP2E1, CYP3A4, CYP3A5, CYP3A7, DAPK1, DBN1, DCC, DCN, DHFR, DHX9, DIP2C, DIRAS3, DMBT1, DMTF1, DNASE1, DNMT1, DNMT3B, DPAGT1, DPF3, DPYD, DRD2, E2F2, E2F5, EBAG9, ECHDC1, EFNB2, EGF, EGFR, EHF, EHMT1, EHMT2, EIF3E, EIF4E, EMG1, EP300, EPG5, EPHX1, EPSTI1, ERBB2, ERBB3, ERCC1, ERCC2, ERCC3, ERCC4, ERCC5, ERCC6, ESPL1, ESR1, ESR2, ESRRG, ETV6, EXO1, F2, F5, FAM171B, FANCA, FANCB, FANCC, FANCD2, FANCE, FANCF, FANCG, FANCI, FANCL, FANCM, FAS, FASLG, FASN, FBN1, FBXL20, FBXO10, FBXW7, FCER1A, FCGR2A, FCGR2B, FCGR3A, FCRL5, FEN1, FGF3, FGF4, FGF8, FGFR1, FGFR2, FGFR4, FLNA, FLNB, FLNC, FN1, FOXA1, FOXP3, FREM1, FSCB, GAB1, GADD45A, GALNT5, GALNTL6, GAPDH, GATA3, GC, GEN1, GGA1, GH1, GHR, GHRH, GHRHR, GHRL, GHSR, GIPC1, GIPC3, GLG1, GLI1, GLO1, GMNN, GNAS, GNB3, GNRH1, GNRHR, GP1BA, GPC1, GPER1, GPX1, GPX4, GRB7, GREB1, GREB1L, GREM1, GRIK1, GRIN2D, GRIP1, GSK3B, GSN, GSR, GSTA1, GSTA2, GSTM1, GSTM2, GSTM3, GSTM4, GSTM5, GSTO1, GSTO2, GSTP1, GSTT1, GSTZ1, GTF2A1, GTF2E1, GTF2F1, GZMB, H2AX, HCN1, HDAC1, HDAC2, HDAC4, HDLBP, HFE, HGF, HIF1A, HLA-A, HLA-B, HLA-C, HLA-DPB1, HLA-DQA1, HLA-DQB1, HLA-DRB1, HMMR, HMOX1, HNF1A, HOXA3, HOXB13, HP, HRAS, HSD11B1, HSD17B1, HSD17B12, HSD17B2, HSD17B7, HSP90AA1, HSP90AB1, HSPA5, HSPB1, HSPB2, HTR3B, HTR3C, HUS1, ICAM1, ICAM5, IFNG, IGF1, IGF1R, IGF2, IGF2R, IGFALS, IGFBP1, IGFBP2, IGFBP3, IGFBP5, IGFBP7, IGHMBP2, IGK, IKZF3, IL10, IL12RB2, IL13, IL17RB, IL18, IL1A, IL1B, IL1RN, IL4, IL6, ING1, INHBE, INS, INSR, IRAK3, IRS1, IRS2, ITGA2, ITGA3, ITGA6, ITGAV, ITGB1BP1, ITGB2, ITGB3, ITGB4, ITGB5, JKAMP, JMY, JUN, KAT2B, KDM5B, KDR, KEAP1, KIF14, KISS1, KIT, KITLG, KL, KLF11, KLK10, KLK2, KLK3, KLK4, KLKB1, KMT5A, KPNA5, KPNB1, KRAS, LAMA1, LASP1, LEP, LEPR, LHCGR, LIG1, LIG3, LIG4, LMO4, LPL, LRBA, LRP1, LRRC7, LRRFIP1, LSP1, LTA, LUM, MAD2L1, MAD2L2, MAGEE1, MAMDC4, MAP2K4, MAP3K1, MAPK13, MAPK8, MAPK9, MAPKBP1, MAT2A, MBD2, MBD3, MBP, MC1R, MCC, MDM2, MDM4, MED1, MEF2C, MET, MGMT, MIEN1, MKI67, MLH1, MLXIPL, MMP1, MMP11, MMP12, MMP13, MMP2, MMP21, MMP3, MMP7, MMP9, MPG, MPO, MRE11, MRPL23, MRPS30, MSH2, MSH3, MSH6, MT-CYB, MT-ND1, MT-ND2, MT-ND3, MT-ND5, MTA1, MTA3, MTHFD1, MTHFR, MTR, MTRR, MTUS1, MTUS2, MUC1, MUC5AC, MUC6, MUS81, MUTYH, MYC, MYCL, MYH1, MYH7B, MYH9, MYLK2, MYLK4, MYO18B, MYO1G, MYT1, NAT1, NAT2, NBN, NCF2, NCF4, NCOA1, NCOA2, NCOA3, NCOA6, NCOR1, NCOR2, NEK10, NEK2, NEU1, NEUROD2, NF2, NFKB1, NFKBIA, NME1, NMI, NOD2, NOS1, NOS3, NOTCH1, NOTCH2, NOTCH4, NPAS2, NQO1, NQO2, NR1I2, NR3C1, NR4A2, NRAS, NRIP1, NRP1, NRP2, NRXN2, NTRK3, NUMA1, NUP133, NUP214, ODC1, OGG1, OTOF, PALB2, PARP1, PBOV1, PBRM1, PCDHB15, PCNA, PCNX3, PDCD11, PDZK1, PELP1, PGAP3, PGC, PGR, PHB1, PIK3CA, PIK3CB, PIN1, PLAT, PLAU, PLD2, PLEKHA8, PLG, PLK1, PNMT, POLB, POLD1, POLH, POLQ, PON1, PON2, POR, POSTN, POT1, POU1F1, PPARA, PPARG, PPARGC1A, PPARGC1B, PPM1D, PPM1E, PPP1CB, PPP1R13L, PPP1R1B, PPP2R1A, PPP2R1B, PPP2R2A, PPP2R5E, PRDM2, PRKACB, PRKACG, PRKAR1A, PRKAR1B, PRKAR2A, PRKAR2B, PRKCA, PRKDC, PRL, PRLR, PRMT1, PRP4K, PRPS1, PRRC2A, PSEN2, PTCH1, PTEN, PTGDS, PTGES, PTGIS, PTGS1, PTGS2, PTH, PTHLH, PTPN1, PTPRF, PTPRJ, PTPRN2, PTPRT, PTTG1, RAD1, RAD17, RAD23B, RAD50, RAD51, RAD51B, RAD51C, RAD51D, RAD52, RAD54B, RAD54L, RAPH1, RARB, RASAL2, RASSF1, RB1, RB1CC1, RBBP8, RECK, RELA, REV1, REV3L, RFX2, RGL1, RHOA, RHOC, RIMS2, RIPK1, RNASEL, RNF146, RP1L1, RPGRIP1, RPS6KA1, RRAS2, RRP1B, S100A1, S100A4, SCGB3A1, SEM1, SEMA5B, SEPHS2, SEPTIN4, SERPINB5, SERPINE1, SETDB1, SFN, SH3GLB1, SHARPIN, SHBG, SHC1, SHMT1, SIPA1, SIX4, SKP2, SLC19A1, SLC35G6, SLC40A1, SLC45A2, SLC4A7, SLC67A1, SLC6A3, SLC8A3, SLC9C1, SMAD7, SMARCA2, SMARCA4, SMURF1, SMURF2, SMYD3, SNAI1, SNAI2, SNCG, SOD1, SOD2, SORL1, SP110, SPOCK2, SPTAN1, SRA1, SRARP, SRC, SRD5A1, SRD5A2, SREBF1, SST, SSTR1, SSTR2, SSTR3, SSTR4, SSTR5, ST18, STARD3, STARD8, STAT1, STAT6, STEAP1, STIP1, STK11, STMN1, STS, SULF2, SULT1A1, SULT1A2, SULT1E1, SZT2, TACC2, TAF1, TBP, TBX2, TBX4, TBXAS1, TCAP, TDRD6, TECTA, TEP1, TERF1, TERF2, TERF2IP, TERT, TEX14, TFAP2A, TFAP2B, TFAP2C, TFF1, TFR2, TFRC, TG, TGFA, TGFB1, TGFB2, TGFBR1, TGFBR2, THBS3, THOC5, THRA, TIMELESS, TIMP2, TIMP3, TLK2, TLN1, TLR2, TLR3, TLR4, TLR9, TMEM123, TMPRSS6, TNF, TNFRSF10A, TNFRSF10B, TNFRSF10C, TNFRSF10D, TNFRSF1A, TNFRSF1B, TNFSF10, TNKS, TNKS2, TNR, TOP2A, TOPBP1, TOX3, TP53, TP53BP1, TP73, TPD52, TPD52L1, TPMT, TRERF1, TRIM25, TRIOBP, TSG101, TTK, TUBA1A, TUBA3C, TUBA4A, TUBB, TUBD1, TWIST1, TXN, TXN2, TXNRD1, TXNRD2, TYMS, UBE2I, UCP2, UGT1A1, UGT1A6, UGT2B15, UGT2B4, UGT2B7, UHMK1, UIMC1, UQCRFS1, USP1, VDR, VEGFA, VEPH1, VIM, VTCN1, WDR91, WEE1, WNT10B, WRN, XDH, XIRP1, XPC, XRCC1, XRCC2, XRCC3, XRCC4, XRCC5, XRCC6, YPEL2, YWHAH, YWHAQ, ZFP64, ZFYVE26, ZNF350, ZNF569, ZNF646, ZNF668, ZWILCH, ZWINT

Column: 1752-0509-8-81-S1.xls-Sheet1-Processed_Gene
Caption: genes of which 956 are unique (since some genes have more than one identifier [4**1**)  Additional file 1: Table S1Gene extracted from different data sources  Click here for file
Genes (904): AATF, ABCA1, ABCA3, ABCB1, ABCB8, ABCC2, ABCC4, ABL1, ABRAXAS1, ACACA, ACAD10, ACADM, ACAP1, ACD, ACE, ACTG1, ADAM12, ADAM17, ADAMTS18, ADH1A, ADH1B, ADH1C, ADIPOQ, ADIPOR1, ADIPOR2, ADRB2, ADRB3, AGAP2, AHR, AKAP10, AKAP13, AKAP9, AKR1C1, AKR1C2, AKR1C3, AKT1, AKT2, ALDH1A1, ALDH1L1, ALDH2, ALDH3A1, ALDOA, ALOX12B, ALOX5AP, AMFR, AMPH, ANAPC2, ANTXR1, APC, APEX1, APOC2, APOE, AR, ARFGEF2, ARHGAP25, ARL11, ASL, ATF1, ATM, ATN1, ATP8B1, ATRIP, ATRX, AURKA, AURKAIP1, AURKB, AXIN1, AXIN2, BAG1, BARD1, BCAR1, BCAR3, BCAS1, BCAS2, BCAS3, BCAS4, BCCIP, BCL11A, BCL2, BGN, BID, BIN1, BIRC5, BLM, BRAF, BRCA1, BRCA2, BRMS1, BRMS1L, BTLA, BUB1, BUB1B, BUB3, C1QA, CACNA1F, CALCOCO1, CALCR, CAMK4, CARM1, CASP10, CASP14, CASP8, CATSPERB, CAV1, CBR1, CBR3, CBS, CCDC170, CCL1, CCN1, CCN6, CCNB1, CCNB2, CCND1, CCND2, CCND3, CCNE1, CCNH, CCR5, CCR7, CD2, CD247, CD3D, CD3E, CD3G, CD4, CD44, CD9, CD93, CDC34, CDK1, CDK12, CDK2, CDK3, CDK4, CDK5, CDK6, CDK7, CDK8, CDKN1A, CDKN1B, CDKN2A, CDKN2B, CDKN2C, CDKN2D, CDS1, CDT1, CENPE, CENPF, CFLAR, CFP, CGB5, CHD6, CHEK1, CHEK2, CHST3, CIC, CLCA2, CLCN3, CNKSR3, CNNM4, CNTN3, CNTN6, CNTNAP1, CNTNAP4, COASY, COL11A1, COL18A1, COL19A1, COL1A1, COL7A1, COMT, COX11, CPAMD8, CPLANE1, CREBBP, CROT, CRY2, CSH1, CSK, CSNK1D, CSNK1E, CSPP1, CSTF1, CTCF, CTIF, CTLA4, CTNNB1, CTSD, CTTN, CWF19L2, CXCL12, CXCL8, CXCR4, CYB5R4, CYP11A1, CYP11B2, CYP17A1, CYP19A1, CYP1A1, CYP1A2, CYP1B1, CYP24A1, CYP2B6, CYP2C19, CYP2C8, CYP2C9, CYP2D6, CYP2E1, CYP3A4, CYP3A5, CYP3A7, DAPK1, DBN1, DCC, DCN, DHFR, DHX9, DIP2C, DIRAS3, DMBT1, DMTF1, DNASE1, DNMT1, DNMT3B, DPAGT1, DPF3, DPYD, DRD2, E2F2, E2F5, EBAG9, ECHDC1, EFNB2, EGF, EGFR, EHF, EHMT1, EHMT2, EIF3E, EIF4E, EMG1, EP300, EPG5, EPHX1, EPSTI1, ERBB2, ERBB3, ERCC1, ERCC2, ERCC3, ERCC4, ERCC5, ERCC6, ESPL1, ESR1, ESR2, ESRRG, ETV6, EXO1, F2, F5, FAM171B, FANCA, FANCB, FANCC, FANCD2, FANCE, FANCF, FANCG, FANCI, FANCL, FANCM, FASLG, FASN, FBN1, FBXL20, FBXO10, FBXW7, FCER1A, FCGR2A, FCGR2B, FCGR3A, FCRL5, FEN1, FGF3, FGF4, FGF8, FGFR1, FGFR2, FGFR4, FLNA, FLNB, FLNC, FN1, FOXA1, FOXP3, FREM1, FSCB, FZR1, GAB1, GADD45A, GALNT5, GALNTL6, GAPDH, GATA3, GBA1, GEN1, GET1, GGA1, GGCX, GH1, GHR, GHRH, GHRHR, GHRL, GHSR, GIPC1, GIPC3, GLG1, GLI1, GLO1, GLYAT, GMNN, GNAS, GNB3, GNRH1, GNRHR, GP1BA, GPC1, GPER1, GPX1, GPX4, GRB7, GREB1, GREB1L, GREM1, GRIK1, GRIN2D, GSK3B, GSN, GSR, GSTA1, GSTA2, GSTM1, GSTM2, GSTM3, GSTM4, GSTM5, GSTO1, GSTO2, GSTP1, GSTT1, GSTZ1, GTF2A1, GTF2E1, GTF2F1, GZMB, H2AX, HCN1, HDAC1, HDAC2, HDAC4, HDLBP, HFE, HGF, HIF1A, HLA-A, HLA-B, HLA-C, HLA-DPB1, HLA-DQA1, HLA-DQB1, HLA-DRB1, HMMR, HMOX1, HNF1A, HOXA3, HOXB13, HP, HRAS, HSD11B1, HSD17B1, HSD17B12, HSD17B2, HSD17B7, HSP90AA1, HSP90AB1, HSPA5, HSPB1, HSPB2, HTR3B, HTR3C, HUS1, ICAM1, ICAM5, IFNG, IGF1, IGF1R, IGF2, IGF2R, IGFALS, IGFBP1, IGFBP2, IGFBP3, IGFBP5, IGFBP7, IGHMBP2, IGK, IKZF3, IL10, IL12RB2, IL13, IL17RB, IL18, IL1A, IL1B, IL1RN, IL4, IL6, ING1, INHBE, INS, INSR, IRAK3, IRS1, IRS2, ITGA2, ITGA3, ITGA6, ITGAV, ITGB1BP1, ITGB2, ITGB3, ITGB4, ITGB5, IVNS1ABP, JKAMP, JMY, JUN, KAT2B, KDM5B, KDR, KEAP1, KIF14, KISS1, KIT, KITLG, KL, KLF11, KLK10, KLK2, KLK4, KLKB1, KMT5A, KPNA5, KPNB1, KRAS, LAMA1, LASP1, LEP, LEPROT, LGALS12, LHCGR, LIG4, LMO4, LPL, LRBA, LRIG1, LRIG3, LRP1, LRRC7, LRRFIP1, LSP1, LTA, LUM, MAD2L1, MAD2L2, MAGEC2, MAMDC4, MAP2K4, MAP3K1, MAP3K8, MAPK13, MAPK8, MAPK9, MAPKBP1, MAT2A, MBD2, MBD3, MBD4, MC1R, MCC, MDM2, MDM4, MEF2C, MGMT, MIEN1, MKI67, MLH1, MLXIPL, MMP1, MMP11, MMP12, MMP13, MMP2, MMP23B, MMP3, MMP7, MMP9, MPG, MPO, MRE11, MRPL23, MRPL36, MRPL41, MRPS30, MSH2, MSH3, MSH6, MT-CYB, MT-ND1, MT-ND2, MT-ND3, MT-ND5, MT2A, MTA1, MTA3, MTHFD1, MTHFR, MTR, MTRR, MTUS1, MTUS2, MUC1, MUC5AC, MUC6, MUS81, MUTYH, MYC, MYCL, MYH1, MYH7B, MYH9, MYLK2, MYLK4, MYO18B, MYO1G, NAA16, NANOS1, NANOS3, NBN, NCF2, NCF4, NCOA1, NCOA2, NCOA3, NCOA6, NCOR1, NCOR2, NEK10, NEK2, NELL1, NELL2, NEU1, NEUROD2, NF2, NFKB1, NFKBIA, NLRP2, NME1, NMI, NOD2, NOTCH1, NOTCH2, NOTCH4, NPAS2, NQO1, NQO2, NR1I2, NR3C1, NR4A2, NRAS, NRIP1, NRXN2, NTRK3, NUMA1, NUP133, NUP214, ODC1, OGG1, OTOF, PALB2, PARP1, PBOV1, PBRM1, PBX1, PCDHB15, PCDHGB4, PCNA, PCNX3, PDCD11, PDZK1, PELP1, PEMT, PGAP3, PGC, PGR, PHB1, PIK3CA, PIK3CB, PIN1, PKMYT1, PLAT, PLAU, PLD2, PLEKHA8, PLG, PLK1, PLPPR3, POLB, POLD1, POLQ, PON1, PON2, POR, POSTN, POT1, POU1F1, PPARA, PPARG, PPARGC1A, PPARGC1B, PPM1D, PPM1M, PPP1CB, PPP1R13L, PPP1R1B, PPP2R1A, PPP2R1B, PPP2R2A, PPP2R5E, PRDM2, PRKACB, PRKACG, PRKAR1A, PRKAR1B, PRKAR2A, PRKAR2B, PRKCA, PRKDC, PRLR, PRMT1, PRP4K, PRPS1, PRRC2A, PSEN2, PTCH1, PTEN, PTGDS, PTGES, PTGIS, PTGS1, PTGS2, PTH, PTHLH, PTPN1, PTPRF, PTPRJ, PTPRN2, PTPRT, PTTG1, PXDN, RAD1, RAD17, RAD23B, RAD50, RAD51, RAD51B, RAD51C, RAD51D, RAD52, RAD54B, RAPH1, RARB, RASAL2, RASSF1, RB1, RB1CC1, RBBP8, RECK, RELA, REV1, REV3L, REXO2, RFX2, RGL1, RHOA, RHOC, RIMS2, RIPK1, RNASEL, RNF146, RNF2, RP1L1, RPGRIP1, RPS6KA1, RRAS2, RRP1B, S100A1, S100A4, SCAF1, SCGB3A1, SEMA5B, SEPHS2, SEPTIN4, SERPINA2, SERPINB5, SERPINE1, SETDB1, SH2B2, SH3GLB1, SHARPIN, SHBG, SHC1, SHMT1, SIK3, SIPA1, SIX4, SKP2, SLC19A1, SLC25A23, SLC26A4, SLC35G6, SLC38A1, SLC38A3, SLC38A6, SLC40A1, SLC45A2, SLC4A7, SLC67A1, SLC6A2, SLC6A3, SLC8A3, SLC9C1, SLTM, SMAD7, SMARCA2, SMARCA4, SMURF1, SMURF2, SMYD3, SNAI1, SNAI2, SNCG, SOD1, SOD2, SORL1, SP110, SPOCK2, SPTAN1, SRARP, SRC, SRD5A1, SRD5A2, SREBF1, SST, SSTR1, SSTR2, SSTR3, SSTR4, SSTR5, ST18, STARD3, STARD8, STAT1, STAT6, STEAP1, STIP1, STK11, STMN1, STS, SULF2, SULT1A1, SULT1A2, SULT1E1, SZT2, TACC2, TAF1, TBP, TBX2, TBX4, TBXAS1, TCAP, TDRD6, TECTA, TERF1, TERF2, TERF2IP, TERT, TEX14, TFAP2A, TFAP2B, TFAP2C, TFF1, TFR2, TFRC, TG, TGFA, TGFB1, TGFB2, TGFBR1, TGFBR2, THBS3, THOC5, THRA, TIMELESS, TIMP2, TIMP3, TLK2, TLN1, TLR2, TLR3, TLR4, TLR9, TMEM123, TMPRSS6, TNF, TNFRSF10A, TNFRSF10B, TNFRSF10C, TNFRSF10D, TNFRSF1A, TNFRSF1B, TNFSF10, TNKS, TNKS2, TNR, TOP2A, TOPBP1, TOX3, TP53, TP53BP1, TP53I3, TP73, TPD52, TPD52L1, TPMT, TRERF1, TRIM25, TRIOBP, TSG101, TTK, TUBA1A, TUBA3C, TUBA4A, TUBB, TUBD1, TWIST1, TXN, TXN2, TXNRD1, TXNRD2, TYMS, UBE2I, UCP2, UGT1A1, UGT1A6, UGT2B15, UGT2B4, UGT2B7, UHMK1, UIMC1, UQCRFS1, USP1, VDR, VEGFA, VEPH1, VIM, VTCN1, WDR91, WEE1, WNT10B, WRN, XDH, XIRP1, XPC, XRCC1, XRCC2, XRCC3, XRCC4, XRCC5, XRCC6, YPEL2, YWHAH, YWHAQ, ZFP64, ZFYVE26, ZNF350, ZNF569, ZNF646, ZNF668, ZWILCH, ZWINT
